Source: Rummagene, which extracts columns of genes from supplementary tables. Genes are given as human symbols even where the study used another organism, and not in the table's order.

Genes (21): IFI27, UCP2, ARF5, NDUFA7, PPIF, MRPL12, BLOC1S1, NDUFV2, CRY1, RHOT1, ACSL1, ALDH2, SLC25A1, RFK, MRPL4, MTO1, ALDH3A2, MRPS31, ARMCX1, SLC30A9, OAT
Column: 12672_2025_2892_MOESM1_ESM.pdf-0-Unnamed_0

Genes (20): FLG2, FLG, AHNAK, TTN, USH2A, CDK12, RYR2, TP53, CSMD3, DNAH10, MUC16, SI, LRP1B, SYNE2, MACF1, MUC17, FAT3, NF1, ADGRV1, SYNE1
Column: 12672_2025_2892_MOESM3_ESM.pdf-0-Unnamed_2

Paper: PMC12283533
